Source: Rummagene, which extracts columns of genes from supplementary tables. Genes are given as human symbols even where the study used another organism, and not in the table's order.

Genes (8): BEST1, CDH23, CFH, CRB1, DMD, PROM1, PRPH2, USH2A
Column: nihms-641971.pdf-0-Gene

Genes (160): ABCC6, ABHD12, ADAM9, ADGRB1, ADGRV1, AHI1, AIPL1, ALMS1, ARL6, ARMS2, ASPM, ATXN7, BBS1, BBS10, BBS12, BBS2, BBS4, BBS5, BBS7, BBS9, C2, C3, CA4, CACNA2D4, CACNB2, CCDC40, CCDC66, CDH3, CDHR1, CFB, CHM, CISD2, CLN3, CLRN1, CNGA1, CNGA3, CNGB1, CNGB3, CNNM4, CNOT9, COL11A1, COL14A1, COL9A1, CRB1, CYP4V2, DHDDS, DMD, ELOVL4, EYS, FAM161A, FANCA, FBLN5, FLVCR1, FSCN2, FZD4, GNAT2, GPR179, GRK1, GRM6, GUCA1A, GUCA1B, GUCY2D, HMCN1, HTRA1, IDH3B, IFT140, IMPDH1, IMPG2, INPP5E, INVS, IQCB1, JAG1, KCNV2, KIF11, KLHL7, LCA5, MAK, MERTK, MKKS, MKS1, MPV17, MTTP, NDP, NECTIN1, NMNAT1, NPHP3, NPHP4, NRL, NYX, OAT, OPA3, OPN1SW, PAX2, PDE6A, PDE6B, PDE6G, PDZD7, PEX1, PEX2, PEX7, PGK1, PHYH, PITPNM3, PLA2G5, PRCD, PRPF3, PRPF31, PRPF6, PRPF8, PRPH2, RAI1, RAX2, RBP3, RBP4, RD3, RDH5, RGR, RGS9, RGS9BP, RIMS1, ROM1, RP1L1, RPGRIP1, RPGRIP1L, RRM2B, RS1, SAG, SDCCAG8, SEMA4A, SLC24A1, SLC6A5, SNRNP200, SPATA7, SYNE2, TCHP, TEAD1, TIMM8A, TIMP3, TK2, TLR3, TLR4, TLR6, TMEM126A, TMEM216, TMEM237, TOPORS, TRIM32, TRPM1, TSPAN12, TTC8, TTPA, TULP1, UNC119, USH1G, USH2A, VCAN, VPS13B, WDPCP, WDR19, WFS1
Column: NIHMS641971-supplement-Supplementary___Appendix__online_only_material__etc__.doc-0-Genes
Caption: a custom capture panel designed using Agilent Sureselect targeting all known retinal disease genes (**Table S1**)

Paper: PMC4385427
